Gene lists read by software from the paper's tables and supplementary files (Rummagene). Names were converted to human gene symbols, whatever the organism studied; row order is not kept.

Genes (5): C2, C3, C4A, C5, C6
Column: v1.xml-Table_1-Group

Paper: PMC4174343
